Paper: PMC8524992
Gene lists read by software from the paper's tables and supplementary files (Rummagene). Names were converted to human gene symbols, whatever the organism studied; row order is not kept.

Column: 13073_2021_987_MOESM3_ESM.csv--Additional_File_3_Table_S2_A_table_containing_raw_CERES_scores_displayed_in_the_breast_cell_line_heat_map_of_Fig_1e; 13073_2021_987_MOESM2_ESM.csv--Additional_File_2_Table_S1_A_table_containing_raw_CERES_scores_displayed_in_the_ovarian_cell_line_heat_map_of_Fig_1e
Caption: BRCA1-wildtype breast cancer models (Fig. 1e, Additional file 2: Table S1, and Additional file **3**)  Additional file 3: Table S2. A table containing raw CERES scores displayed in the breast cell line heat map of Fig. 1e
Genes (7): FANCA FANCC FANCD2 FANCE FANCF FANCI FANCM

Column: 13073_2021_987_MOESM5_ESM.xlsx-Table_S4_missense-Additional_File_5_Table_S4_A_table_containing_the_data_for_all_chi2_tests_performed_to_generate_Fig_2c_d
Caption: based on key covariates post aggregation. This has been observed in driver gene identification [3**5**]  Additional file 5: Table S4. A table containing the data for all chi [2] tests performed to generate Fig. 2c, d
Genes (694): ABCE1 ABHD17A ACSL3 ACTR10 ACTR1B AGAP5 AGAP6 AHCY AHR AK2 AK4 AK6 AKIRIN1 ALG1 ALG12 ALG8 AMD1 AP2S1 ARHGEF5 ARID1A ARID3A ARID3B ARMC10 ASB6 ASF1A ATMIN ATN1 ATP1B3 ATP23 ATP5MC1 ATP5MG ATP6V1G1 AURKAIP1 AZIN1 B4GALT3 BANP BCAR1 BCDIN3D BCL2 BCL9L BECN1 BIRC6 BLTP2 BORA BPTF BRAF BRAP BTF3 C19orf25 C3orf38 CABP4 CACYBP CAPZB CASC3 CCDC137 CCDC51 CCDC6 CCDC78 CCDC85B CCL4L2 CCNE1 CCNL2 CCNT1 CDAN1 CDC40 CDH1 CDH5 CDIPT CEND1 CENPN CENPT CENPX CERCAM CHCHD3 CHCHD4 CHD1 CHD8 CHMP4B CHTOP CHUK CLASRP CLCC1 CLP1 CLPB CMPK1 COA5 COASY COG3 COG6 COIL COPS2 COPS3 COPZ1 COQ2 COX20 COX6B1 CPNE7 CSDE1 CTAGE15 CTBP2 CTC1 CTDSPL2 CTNNA1 CTNNB1 CTU2 CTXN1 CWF19L1 CYB5R4 DCAF6 DCTN2 DDX19B DDX20 DDX23 DDX24 DDX39A DDX6 DEPDC1 DERL2 DET1 DHFR2 DHX16 DNAJA3 DNAJC13 DNAJC17 DNAJC2 DNM1 DOCK5 DOCK7 DPH5 DPM1 DPM3 DPPA3 DSN1 DTYMK DUSP10 DUSP4 DYRK1A E2F1 E2F3 EED EEF1E1 EGFR EGLN1 EHMT1 EIF2AK4 EIF2B1 EIF2S2 ELAC2 ELAVL1 ELOA ELOC EMC2 EMC6 EPC1 EPC2 EPRS1 ERBB2 ERBB3 ERCC2 ESF1 ESS2 EVA1C EXOC2 EXOSC5 EXOSC7 EXT2 FABP5 FADD FAM229A FAM25A FANCM FASN FBXO11 FBXW11 FERMT1 FGF19 FGFR1 FIS1 FLII FOSL1 FOXK1 FOXM1 FRG1 FSAF1 FURIN FXN GAB1 GABPB1 GANAB GAS2L2 GATAD2A GEMIN4 GEMIN6 GEMIN7 GET3 GET4 GFM2 GGNBP2 GGTLC2 GIGYF1 GLRX3 GMPS GNAQ GNB1L GNB2 GNL2 GNL3 GOLGA6L6 GOLGA8R GPR61 GRPEL1 GRSF1 GSDMA GSTM4 GTF2E2 GTF2H4 GZMH H1-4 H2AC17 H2AC4 H3-5 H3C1 H3C8 HAP1 HDAC3 HEATR3 HIRA HMGB1 HMGCS1 HMGN1 HNF1B HNRNPA0 HNRNPA2B1 HNRNPH1 HNRNPM HOXD11 HRAS HSD11B1L HSD3B1 HSP90AB1 HSPA13 HSPA1B IARS2 IDH3A IER3 IKBKB ILF3 INTS12 INTS7 INTS8 IPO11 IPO5 IPPK IQCC IREB2 IRF4 IRS1 ISG20L2 ITGA4 ITGB1 ITPK1 JHY KEAP1 KHDC1 KHSRP KIAA1328 KIF18B KIF27 KIF2C KLF5 KMT2B KNTC1 KRAS KRT17 KRTAP5-1 KRTCAP2 LARP1 LCE1A LCMT1 LGALS9B LIAS LIN52 LIPT1 LMNA LMNB1 LPAR2 LRRC37A2 LRRC37A3 LRRC3C MAD2L2 MAEA MANSC1 MAP1LC3B MAP3K7 MAPK1 MAPK14 MAPK15 MAPRE1 MARCHF5 MARCHF9 MARK2 MAT2A MATR3 MBD3L2 MBNL1 MCM3 MDM2 MDM4 MED13L MED18 MED22 MED26 MED9 MEF2C MEPCE METTL16 METTL23 METTL3 MEX3A MON2 MORF4L1 MPRIP MRM3 MRPL1 MRPL21 MRPL27 MRPL33 MRPL35 MRPL44 MRPL48 MRPL49 MRPL53 MRPL58 MRPS15 MRPS16 MRTO4 MSL1 MSTO1 MTCH2 MTERF3 MTERF4 MTF1 MTR MUC20 MVD MVK MYBPHL MZT2A NAA15 NAA20 NAA30 NAIP NAPRT NARS2 NCAPD3 NCAPG2 NCAPH2 NCOA6 NDUFAF5 NDUFB3 NEK2 NELFA NFE2L2 NFYB NGDN NGLY1 NHLRC2 NISCH NMNAT1 NOC2L NOP9 NPLOC4 NPM3 NR0B2 NRAS NRDC NSA2 NSMCE3 NT5C NUBP1 NUDC NUP107 NUP42 NUP43 NUP98 OR1D5 OR1E2 OR4A47 OR4F21 OR4N4 OR7G2 OXA1L P3H1 PALM PARD3 PARD6B PARL PAX8 PAXBP1 PCSK9 PDK2 PDS5A PDSS2 PEF1 PEX1 PEX14 PEX6 PFAS PGBD2 PGLS PGM3 PHAX PHF23 PHKG1 PI4KB PIGB PIGH PIK3C3 PIK3CA PIK3CB PKMYT1 PLEKHM1 PNN PNPT1 PNRC2 POLA2 POLE3 POLQ POLR1E POLR2F POLR3F POTEH PPIL1 PPIL2 PPM1D PPM1G PPP1R12A PPP1R7 PPP2R1A PPP2R2A PPP4R2 PPP6C PRKAR2A PRKCI PRP4K PRPF39 PRPF4 PRR7 PRRC2C PSG8 PSMB2 PSME1 PSME3 PTAR1 PTPA PTPN1 PTPN23 PYROXD1 RAB11A RAB1B RAB6C RABGEF1 RAD51 RAD9A RAF1 RASA4 RBBP8 RBFA RBIS RBM12 RBM28 RBM4 RBSN RCE1 RCOR2 RELB RER1 REXO2 RFFL RFWD3 RIF1 RMI2 RNF181 RNPS1 ROMO1 RPE RPF2 RPL22L1 RPP25L RRAGC RRP1 RRP15 RSAD1 RSU1 RTCB RTF2 S100A11 SAMD4B SART1 SCAF4 SCYL1 SDHC SEC23IP SEC61G SERF2 SETD5 SETX SFR1 SGO1 SHC1 SHMT1 SHOC2 SIRPA SLC1A5 SLC20A1 SLC25A1 SLC25A10 SLC25A22 SLC25A25 SLC25A28 SLC29A4 SLC30A9 SLC33A1 SLC35B2 SLC35G6 SLC38A2 SLC39A10 SLC3A2 SLC7A1 SLC7A5 SMARCB1 SMARCC1 SMARCD1 SMG5 SMNDC1 SMR3B SMUG1 SNAPC4 SNIP1 SNRPA SOCS3 SOS1 SOX10 SOX2 SOX9 SP2 SP5 SPATA31A6 SPCS3 SPDL1 SPDYE1 SPDYE3 SPRING1 SREBF1 SREK1 SRFBP1 SRM SRP54 SRP9 SRSF11 SSH2 SSR2 STAMBP STK11 STUB1 STX4 STX5 SUDS3 SUGP1 SUPT20H SUZ12 SYMPK SYNCRIP SYPL2 SYT5 TAF12 TAF13 TAF1A TAF2 TAF3 TAMALIN TBC1D3H TBCA TBL1XR1 TCERG1 TCF7L2 TDP2 TEAD1 TEKT2 TELO2 TFAP2C TFPT TGFBRAP1 TGIF1 THOC5 TIMM17A TIPIN TLN1 TM2D1 TM9SF3 TMEM165 TMEM167A TMEM183A TMEM258 TMSB10 TMT1A TNPO1 TOMM70 TOP1 TOX4 TP63 TPI1 TPM4 TPR TRAF4 TRIM61 TRIP6 TRNP1 TSC1 TSC2 TSEN2 TSSK3 TTC14 TTC7A TTLL11 TUBG1 TUBGCP4 TUBGCP5 TUFM TXNDC17 TXNL4B U2AF1 UBA3 UBA52 UBAP2L UBB UBC UBE2D3 UBE2G2 UBE2J2 UBE2O UBE2Z UBIAD1 UCHL5 UGP2 UPF1 URI1 UTP3 UXS1 VDAC1 VHL VIRMA VKORC1L1 VMA22 VPS16 VPS18 VPS28 VPS45 VPS4A VPS4B VPS51 VPS54 VPS8 VTI1B WASHC2C WASHC3 WASHC5 WBP4 WDR12 WDR59 WDR7 XTBD1 XYLT2 YAP1 YJU2B YRDC ZC3H10 ZC3H18 ZC3H7A ZC3HC1 ZCRB1 ZEB2 ZFAND5 ZFP36L1 ZFP36L2 ZFR ZNF174 ZNF24 ZNF273 ZNF284 ZNF367 ZNF469 ZNF492 ZNF593

Column: 13073_2021_987_MOESM5_ESM.xlsx-Table_S4_nonsense-Additional_File_5_Table_S4_A_table_containing_the_data_for_all_chi2_tests_performed_to_generate_Fig_2c_d
Genes (1317): ABCE1 ABHD17A ABT1 ACACA ACAD9 ACOT4 ACSL3 ACTG1 ACTR10 ACTR1A ACTR1B ACTR8 ADAM11 ADAMTS7 ADAMTSL4 ADAR ADNP AFG3L2 AGAP2 AGAP5 AGAP9 AGO1 AIP AK4 AK6 AKT2 ALAD ALAS1 ALDH18A1 ALDOA ALG1 ALG6 ALG8 AMBRA1 AMD1 AMFR ANKRD52 ANKS6 ANP32E AP1G1 AP1G2 AP2S1 AP4S1 APC APOC1 AQP10 AQR ARGLU1 ARHGAP9 ARHGEF5 ARID1A ARID1B ARID2 ARID3B ARMC10 ARMC5 ARMC6 ARMH3 ARPC4 ARSA ASCL5 ASF1A ASH1L ASH2L ATF4 ATG2A ATG9A ATMIN ATP1B3 ATP23 ATP2B1 ATP5F1B ATP5F1D ATP5F1E ATP5PO ATP6V0E1 ATP6V1G1 ATR ATXN7L3 AURKAIP1 B3GNT4 B4GALT3 BAK1 BANP BBLN BBS1 BCAN BCAR1 BCDIN3D BCL2 BCL2L2 BCL9L BDH2 BET1 BHLHA15 BICDL2 BLOC1S3 BLTP2 BMPR1A BORCS8 BPTF BRAF BRAP BRD1 BRD4 BRD7 BRD8 BRIP1 BRPF1 BTAF1 BTF3L4 C11orf68 C12orf56 C16orf86 C17orf58 C19orf25 C1QTNF4 C1orf74 C8orf33 CA5A CA7 CABP4 CAD CADM4 CAPRIN1 CAPS CARM1 CARS2 CASC3 CBFB CBLN1 CCDC106 CCDC12 CCDC137 CCDC174 CCDC78 CCDC86 CCL4L2 CCNC CCND2 CCND3 CCNK CCNL2 CCP110 CCS CCSAP CDAN1 CDC25A CDC42 CDC42EP2 CDC6 CDCA5 CDH1 CDH5 CDIPT CDK12 CDK13 CDK2AP2 CDK5RAP2 CDK5RAP3 CEBPA CEND1 CENPA CENPF CENPH CENPT CENPX CEP131 CEP55 CEP68 CEP97 CERCAM CHCHD2 CHCHD3 CHCHD4 CHD4 CHD8 CHMP4B CHRND CHTF18 CHTOP CIAO2A CKAP2L CKS1B CLCC1 CLDN6 CLPS CLUH CMTR1 CNEP1R1 CNIH4 CNN2 CNP COA5 COASY COG3 COG6 COIL COMMD8 COMT COP1 COPE COPS2 COPS3 COPS4 COPS8 COPS9 COPZ1 COQ2 COQ5 COQ7 COX10 COX18 COX19 COX20 COX4I1 COX6A1 COX6B1 CPE CPNE7 CPOX CR1 CR1L CRAMP1 CREBBP CRTC2 CS CSDE1 CSNK2A1 CSNK2B CST6 CTAGE15 CTAGE9 CTBP2 CTDP1 CTNNB1 CTNNBL1 CTTN CTU1 CTXN1 CUL1 CUL2 CUL7 CYB5B CYB5R4 CYP27B1 CYS1 DARS2 DCTN2 DCTN3 DDN DDOST DDX11 DDX18 DDX19B DDX20 DDX23 DDX28 DDX51 DDX6 DENR DERL2 DEXI DFFB DHPS DHRS4 DHX16 DHX38 DIAPH3 DIPK1A DIS3 DLD DLG5 DLST DMAC1 DMKN DNAAF10 DNAJA1 DNAJB12 DNAJC13 DNAJC19 DNAJC8 DNAJC9 DNM1 DNMT1 DNTTIP2 DOCK5 DOLPP1 DPH1 DPH2 DPH5 DPPA3 DR1 DRG1 DSN1 DTD2 DYNLT1 E2F3 E2F6 EAPP EED EEF1E1 EFL1 EFTUD2 EGFR EIF2AK4 EIF2B1 EIF2B4 EIF2S2 EIF3CL EIF3F EIF4B EIF4EBP1 EIF4G1 EIF5A EIPR1 ELAC2 ELAVL1 ELL ELMO2 ELOC ELP3 ELP4 ELP6 ENSA EP400 EPC2 ERBB2 ERBB3 ERCC2 ERCC4 ESCO2 ESF1 ESS2 EVA1C EXOSC10 EXOSC3 EXOSC5 EXOSC7 FAAP20 FAHD2A FAHD2B FAM219A FAM229A FAM25A FAM89B FAM91A1 FANCA FANCC FANCF FANCM FASN FBXL14 FBXL18 FBXO28 FBXO42 FBXO47 FBXO5 FCHO2 FDX1 FDX2 FECH FEM1C FEN1 FERMT1 FGF19 FGFR1 FH FIG4 FIGNL1 FIP1L1 FKBP1A FKBP6 FLII FLOT1 FNDC10 FOSL2 FOXA1 FOXA2 FOXC2 FOXM1 FOXO3 FOXRED1 FTH1 FUBP1 GAB1 GABPB1 GABPB2 GANAB GART GAS2L2 GATA3 GATB GATC GBF1 GDI2 GEMIN2 GEMIN6 GET3 GFM2 GGN GGPS1 GGTLC2 GJA3 GLUL GMPS GNAQ GNB1L GNG5 GNL2 GNL3 GOLGA6A GOLGA6B GOLGA6L6 GOLT1B GPR179 GPR61 GPX8 GRK2 GRPEL1 GRSF1 GRWD1 GSTP1 GTF2A1 GTF2E2 GTF2H4 GTF2I GTF3C6 GTPBP10 GTPBP8 GZMH H1-2 H1-4 H2AC14 H2AC17 H2AC4 H2AC7 H2AC8 H2BC15 H2BC3 H3C1 H3C8 HAMP HAP1 HAPLN2 HAPLN4 HAUS3 HAUS4 HAX1 HCFC1R1 HCN2 HDAC3 HDAC7 HES1 HES7 HEXIM1 HIRA HJURP HJV HK2 HMGB1 HMGN1 HNF1B HNRNPA0 HNRNPC HNRNPCL1 HNRNPH1 HNRNPL HOXD11 HRAS HSD11B1L HSD17B4 HSPA13 HSPA1B HSPA6 HSPA8 HTRA2 IARS2 IBA57 IDH3A IER3 IGHMBP2 IHO1 IL12RB2 ILF3 INPP5K INS INTS12 INTS8 IPO11 IPO9 IPPK IQCC IREB2 IRF2 IRX3 ISCA1 ISG20L2 ISYNA1 ITGA3 ITGA4 ITGB5 JAZF1 JPH4 JTB JUNB KANSL3 KAT7 KAT8 KCMF1 KCNA10 KCNJ12 KCTD9 KDSR KEAP1 KHDC4 KHDRBS1 KIAA1328 KIDINS220 KIF18A KIF18B KIF20B KIN KLF5 KLHL11 KMT2A KMT2B KRABD5 KRAS KREMEN2 KRT16 KRT6A KRTAP10-9 KRTAP4-3 KRTAP5-1 KRTCAP2 KRTDAP KTI12 KXD1 LAMTOR1 LCE1A LCE1B LCN1 LCN10 LCN6 LEMD2 LEO1 LGALS9B LIG3 LIMD2 LIPT1 LMNB1 LPAR2 LRRC15 LRRC37A2 LRRC37A3 LRRC3C LRRC75A LSG1 LSM11 LSM4 LSM6 LST1 LTB4R2 LTV1 LYPLA2 LYRM2 MAD2L1 MAEA MALSU1 MANSC1 MAP1LC3B MAP3K7 MAPK1 MAPK15 MARCHF5 MARCHF9 MARS2 MBD3L2 MBNL1 MCAT MCM3 MCM3AP MCM6 MCMBP MDC1 MDH2 MDM2 MDM4 MEAF6 MECR MED13L MED17 MED18 MED22 MED25 MED26 MED31 MED4 MED6 MED9 MEN1 METTL14 METTL16 MEX3A MIB1 MICOS13 MLX MMACHC MMP17 MMS19 MNAT1 MOCS3 MOK MORF4L1 MPC2 MPHOSPH6 MPPE1 MPZL1 MRM2 MRM3 MRPL1 MRPL10 MRPL19 MRPL21 MRPL24 MRPL33 MRPL35 MRPL37 MRPL43 MRPL44 MRPL45 MRPL46 MRPL47 MRPL48 MRPL49 MRPL53 MRPL58 MRPS15 MRPS16 MRPS23 MRPS28 MRPS30 MRTO4 MSRB1 MSTO1 MT1G MT2A MTERF3 MTERF4 MTG1 MTHFD1 MTPAP MTR MUC20 MUS81 MYB MYCBP NAA15 NAA20 NAA25 NAA40 NAMPT NAPA NAPRT NARS2 NBPF11 NBPF3 NCAPD3 NCAPG2 NCAPH NCAPH2 NCOA5 NDOR1 NDUFA10 NDUFA3 NDUFA9 NDUFAB1 NDUFAF1 NDUFAF2 NDUFAF4 NDUFAF5 NDUFAF6 NDUFAF7 NDUFB3 NDUFB5 NDUFC1 NDUFC2 NDUFS7 NDUFV1 NDUFV2 NEK2 NELFA NEUROG3 NF2 NFATC2IP NFE2L2 NFKB2 NFU1 NFYA NFYB NFYC NGDN NHLRC2 NHP2 NIPBL NISCH NME6 NMNAT1 NOA1 NOC2L NOL12 NOL8 NOTCH2NLA NPAS4 NPAT NPEPPS NPIPB6 NPLOC4 NPM3 NR0B2 NRAS NRBP1 NRDC NSA2 NSD1 NSMCE1 NSRP1 NT5C NUBP1 NUBPL NUDC NUDT4 NUF2 NUFIP1 NUP107 NUP37 NUP42 NUP54 NUP58 NUP98 NUTM2A OGFR OR1D5 OR1E2 OR4A47 OR4F21 OR4N2 OR5H1 OR6C6 OR7G2 ORC1 OSBP OSTC OTOP1 OTX1 OVCA2 OVGP1 OVOL2 OXA1L OXSM P3H1 PABIR1 PABPC1 PAF1 PAGR1 PALB2 PARL PARVA PAX8 PAXBP1 PAXIP1 PBRM1 PCBP1 PCF11 PCID2 PCNP PCNT PCNX3 PDCD2 PDCL3 PDE12 PDGFRA PDPR PDS5A PDXDC1 PEF1 PEX1 PEX11B PEX2 PEX26 PGBD2 PGBDF PGD PGLS PGM3 PGM5 PGPEP1 PGS1 PHF23 PIGB PIGH PIGS PIGX PIK3CA PIK3CB PIK3R2 PIP5K1A PITRM1 PKM PKMYT1 PKN2 PLAGL2 PLK4 PLRG1 PNISR PNRC2 POLA2 POLD2 POLQ POLR1B POLR1F POLR1H POLR2G POLR3C POLR3E POLR3F POMP POP1 POTEG PPA1 PPCDC PPCS PPIAL4D PPIAL4G PPIE PPIL1 PPIL2 PPIL4 PPM1D PPP1R2 PPP1R7 PPP2R1A PPP2R2A PPP6C PPP6R3 PRAMEF6 PRDX1 PREB PRELID3B PRKAR1A PRKAR2A PRKCI PROCA1 PRP4K PRPF18 PRPF39 PRPF4 PRR22 PRRC2C PRSS50 PRUNE1 PSAT1 PSMB1 PSMB2 PSMB7 PSMD11 PSMD8 PSMD9 PSME3 PSPC1 PSRC1 PTCD1 PTCD3 PTDSS1 PTOV1 PTP4A1 PTP4A2 PTPA PTPRU PTTG1 PUM1 PUS1 PWP1 PXN PYGM PYURF RAB11A RAB1B RAB35 RAB5C RAB6C RABGEF1 RABL2A RAD51D RAD54L RAF1 RANBP3 RANGAP1 RASGRP2 RB1CC1 RBBP6 RBFA RBIS RBM12 RBM14 RBM18 RBM19 RBM23 RBM27 RBM33 RBM34 RBM5 RCL1 RCOR2 RELB RER1 REXO2 RFC1 RFC5 RFFL RFK RHOF RHOQ RHPN1 RIC8A RIOK2 RMND1 RMND5A RNASEH2B RNF115 RNF145 RNF181 RNF25 RNF31 RNF41 RNPS1 RPA2 RPAP2 RPF2 RPL22 RPL22L1 RPL28 RPL35A RPL36AL RPN2 RPP25L RPRD2 RPS5 RPTOR RRAD RRAGA RRAGC RREB1 RRP1 RRP15 RRP7A RSAD1 RTF2 RTKN RTN3 RTN4IP1 RXRA S100A11 SACM1L SAMM50 SART1 SART3 SASS6 SCAF4 SCAND1 SCNM1 SCO1 SCO2 SCRT1 SCYL1 SDF2L1 SDHAF1 SEC23B SEC61G SEC62 SEH1L SEPHS1 SERF2 SET SETD1B SFSWAP SGO2 SGPP1 SH3GL1 SHC1 SHQ1 SIGLEC11 SIMC1 SIPA1 SKA1 SLBP SLC16A5 SLC20A1 SLC25A1 SLC25A10 SLC25A19 SLC25A22 SLC25A25 SLC25A28 SLC25A48 SLC29A4 SLC30A9 SLC33A1 SLC35A1 SLC35B1 SLC35G3 SLC35G6 SLC38A2 SLC6A6 SLC71A2 SLC7A1 SLX4 SMARCA2 SMARCA4 SMARCB1 SMG8 SMNDC1 SMR3B SMUG1 SNAI2 SNRNP40 SNRPA SNX32 SOCS3 SOCS5 SON SOS1 SOX9 SP1 SPAG5 SPATA31A6 SPCS3 SPDL1 SPDYE1 SPDYE3 SPICE1 SPNS1 SPTLC2 SRD5A3 SREBF1 SRFBP1 SRM SRP19 SRP54 SRP68 SRP9 SRRM1 SRXN1 SSBP3 SSH2 SSR2 ST13 ST3GAL1 STAG1 STAMBP STEAP3 STK11 STK40 STRAP STT3A STX4 STX5 STXBP3 SUCO SUDS3 SUGP1 SUMO2 SUPT16H SUPT20H SUPT7L SUZ12 SYMPK SYS1 SYT15 SYT5 SYVN1 TADA2A TADA2B TAF10 TAF12 TAF13 TAF1A TAF2 TAMM41 TAPT1 TBC1D31 TBC1D3B TBC1D3C TBC1D3H TBCA TBCC TBCD TBL1XR1 TBL3 TBP TBX3 TCEA1 TCERG1 TCF7L2 TDP2 TEAD3 TECR TEFM TELO2 TENT4B TERF1 TERF2 TFAP2A TFAP4 TFB1M TFPT TGFBRAP1 TGIF1 TGS1 THAP12 THOC1 THOC5 THOC6 TIAL1 TIGD5 TIMM13 TIMM23 TIPIN TLCD1 TLCD3B TLE3 TLK2 TM2D2 TM7SF2 TM9SF2 TMA16 TMCO6 TMEM127 TMEM167A TMEM183A TMEM82 TMEM97 TMSB10 TMX1 TOMM20 TOMM70 TOP1 TOR2A TOX4 TP63 TPBGL TPI1 TPK1 TPM2 TPM3 TPM4 TRAF2 TRAF6 TRAPPC2L TRAPPC5 TRAPPC6A TRIM28 TRIM37 TRIM43 TRIM46 TRIM61 TRIM9 TRIP12 TRIR TRMT6 TRNAU1AP TRNP1 TROAP TRUB2 TSC1 TSC2 TSEN2 TSG101 TSPAN31 TSPYL5 TSSK4 TSSK6 TTC14 TTC4 TTC7A TTK TUBB TUBB4B TUBGCP4 TUFM TXN2 TXNDC17 TXNL4B U2AF1 U2SURP UAP1 UBALD1 UBAP2L UBC UBE2G2 UBE2I UBE2J2 UBE2K UBE2L3 UBE2N UBE2S UBFD1 UBIAD1 UBR4 UCHL5 UCN UFSP2 UGCG UGP2 UNC45A UQCC1 UQCC2 UQCC3 UQCRFS1 UQCRH UQCRQ URB2 URI1 URM1 USP14 USP17L5 USP18 USP19 USP35 USP6 USP8 USPL1 UTP18 UTP23 UXS1 VAC14 VDAC1 VENTX VHL VKORC1L1 VOPP1 VPS13D VPS33A VPS37C VPS39 VPS45 VPS4B VPS51 VTI1B WAC WARS2 WASHC2C WASHC3 WASHC4 WDHD1 WDR48 WDR54 WDR7 WDR70 WDR83 WDR88 WHAMM WNK1 WRAP53 WRN WSB2 XPO5 XRCC5 XTBD1 XXYLT1 XYLT2 YAP1 YBEY YBX1 YEATS4 YME1L1 YPEL1 YPEL3 YTHDF2 YWHAZ YY1 ZACN ZBTB12 ZBTB35 ZBTB39 ZBTB7A ZBTB7B ZC3H13 ZC3H3 ZCRB1 ZDHHC11 ZDHHC22 ZEB1 ZEB2 ZFP36L1 ZFP36L2 ZNF174 ZNF207 ZNF24 ZNF273 ZNF367 ZNF468 ZNF492 ZNF506 ZNF511 ZNF574 ZNF638 ZNF687 ZNF696 ZNF763 ZNG1E ZNHIT1 ZNHIT3 ZRANB2 ZSWIM7 ZSWIM8

Column: 13073_2021_987_MOESM6_ESM.xlsx-Table_S5_missense-Unnamed_6; 13073_2021_987_MOESM6_ESM.xlsx-Table_S5_missense-Unnamed_7
Caption: self-essential dependencies as previously highlighted for KRAS-mutant cell lines (Fig. 2e-g and Additional file **6**)  Additional file 6: Table S5. A table containing the data for scatter plots shown in Fig. 2e, f, g
Genes (11): BRAF CTNNB1 EGFR ERBB2 HRAS KRAS NFE2L2 NRAS PIK3CA PPP2R1A VHL

Column: 13073_2021_987_MOESM6_ESM.xlsx-Table_S5_nonsense-Unnamed_6
Genes (53): APC ARID1A ARID2 ATR BRCA2 BRD7 CDH1 CDK12 CDKN2A CHD8 CREBBP CSDE1 CTCF CTNNB1 CTNND1 CUL1 EGFR ERBB3 FOXA2 GATA3 GTF2I IRF2 KEAP1 KMT2A KMT2B KRAS MEN1 MSH3 NF2 NIPBL NRAS NSD1 PBRM1 PDGFRA PIK3CA PIK3CB PLXNB2 POLQ PPM1D RAF1 RFC1 RPL22 RXRA SCAF4 SMARCA4 SOX9 STK11 TSC2 VHL ZBTB7B ZFHX3 ZFP36L1 ZFP36L2

Column: 13073_2021_987_MOESM6_ESM.xlsx-Table_S5_nonsense-Unnamed_7
Genes (46): APC ARID1A ARID2 ATR BRD7 CDH1 CDK12 CHD8 CREBBP CSDE1 CTNNB1 CUL1 EGFR ERBB3 FOXA2 GATA3 GTF2I IRF2 KEAP1 KMT2A KMT2B KRAS MEN1 NF2 NIPBL NRAS NSD1 PBRM1 PDGFRA PIK3CA PIK3CB POLQ PPM1D RAF1 RFC1 RPL22 RXRA SCAF4 SMARCA4 SOX9 STK11 TSC2 VHL ZBTB7B ZFP36L1 ZFP36L2

Column: 13073_2021_987_MOESM6_ESM.xlsx-Tabls_S5_all-Unnamed_6
Genes (131): ACVR1B ACVR2A APC APOB ARHGAP35 ARID1A ARID2 ARID5B ATF7IP ATM ATR B2M BCL2L11 BRAF BRCA1 BRCA2 BRD7 CACNA1A CASP8 CBFB CDH1 CDK12 CDKN2A CEBPA CHD4 CHD8 CNBD1 CREBBP CSDE1 CTCF CTNNB1 CTNND1 CUL1 DNMT3A EGFR EP300 ERBB2 ERBB3 ERBB4 FAT1 FBXW7 FGFR1 FGFR2 FOXA1 FOXA2 FUBP1 GATA3 GNAQ GNAS GTF2I H1-2 H1-4 HRAS INPPL1 IRF2 IRF6 KEAP1 KEL KIF1A KLF5 KMT2A KMT2B KMT2C KMT2D KRAS LATS1 MACF1 MAP2K4 MECOM MEN1 MET MGA MSH3 MTOR MYH9 NF1 NF2 NFE2L2 NIPBL NRAS NSD1 PBRM1 PCBP1 PDGFRA PDS5B PIK3CA PIK3CB PIK3CG PIK3R1 PIK3R2 PLXNB2 PMS2 POLE POLQ PPM1D PPP2R1A PRKAR1A PTEN PTPN11 PTPRC PTPRD RAC1 RAF1 RB1 RFC1 RNF111 RPL22 RXRA SCAF4 SETBP1 SETD2 SIN3A SMAD4 SMARCA4 SMARCB1 SOS1 SOX9 SPTA1 STK11 TBX3 TCF7L2 TGIF1 TP53 TSC1 TSC2 U2AF1 VHL ZBTB7B ZFHX3 ZFP36L1 ZFP36L2

Column: 13073_2021_987_MOESM6_ESM.xlsx-Tabls_S5_all-Unnamed_7
Genes (482): ABCE1 ACAD9 ACTR10 ACTR1A ACTR1B ADAM11 AFG3L2 AGAP6 AGO1 AHCY AHR AIP AKIRIN1 ALDOA ALG12 AMFR AP1G2 AP2S1 APC APOC1 ARHGEF5 ARID1A ARID2 ARMC10 ARMC6 ATG9A ATMIN ATP6V0E1 ATR AURKAIP1 BCAR1 BLOC1S3 BMPR1A BRAF BRD7 BTF3 C19orf25 C3orf38 CA7 CABP4 CARS2 CASC3 CBFB CCDC51 CDC25A CDC42EP2 CDH1 CDIPT CDK12 CEBPA CEND1 CENPF CENPH CEP68 CEP97 CHCHD4 CHD4 CHD8 CHMP4B CHTF18 CKS1B CLCC1 CLPB CMPK1 CNEP1R1 CNN2 COASY COPS3 COPZ1 COQ7 COX4I1 COX6A1 COX6B1 CPOX CREBBP CSDE1 CTC1 CTDSPL2 CTNNB1 CTTN CUL1 CYB5R4 DARS2 DCTN2 DDN DDX18 DDX20 DDX23 DDX24 DDX28 DDX6 DERL2 DET1 DLD DLG5 DNAJC13 DNM1 DOCK5 DPH5 DPM1 DPPA3 DSN1 DTD2 DUSP4 E2F3 EGFR EGLN1 EIF2AK4 EIF3CL ELAC2 ELAVL1 ELMO2 EMC6 EPC1 ERBB2 ERBB3 ERCC4 EXOC2 EXOSC10 EXOSC7 EXT2 FANCM FASN FBXL14 FBXO28 FBXO47 FBXW11 FECH FEM1C FERMT1 FGFR1 FH FKBP1A FLII FOXA1 FOXA2 FUBP1 FXN GABPB1 GATA3 GDI2 GEMIN4 GET4 GGPS1 GIGYF1 GLRX3 GLUL GMPS GNAQ GNB1L GNB2 GNL2 GNL3 GOLGA6A GOLGA6B GOLGA8R GOLT1B GSTP1 GTF2E2 GTF2I GTF3C6 GZMH H1-2 H1-4 H2AC17 H3C1 HAP1 HCFC1R1 HEATR3 HES1 HES7 HIRA HMGCS1 HNF1B HNRNPA0 HNRNPA2B1 HNRNPH1 HRAS HSPA1B IARS2 IBA57 IER3 IGHMBP2 INTS12 IPO9 IPPK IRF2 IRF4 IRX3 ISCA1 ISYNA1 ITGA3 KCTD9 KEAP1 KIDINS220 KIF18B KIF20B KIN KLF5 KMT2A KMT2B KRAS KREMEN2 KRT17 KRTAP5-1 KRTCAP2 LCMT1 LCN10 LIG3 LIPT1 LPAR2 LRRC37A2 LRRC3C LSG1 LSM6 LYRM2 MAEA MALSU1 MAPK1 MAPK15 MCMBP MDC1 MDH2 MDM2 MDM4 MED22 MEF2C MEN1 MORF4L1 MRPL33 MRPL35 MRPL37 MRPL44 MRPL48 MTG1 MTPAP MUC20 MVD MYBPHL MZT2A NAA15 NAA25 NBPF11 NCAPD3 NCAPH2 NDUFA10 NDUFA9 NDUFAB1 NDUFAF1 NDUFAF2 NDUFAF5 NDUFAF6 NDUFAF7 NDUFC1 NDUFC2 NDUFS7 NDUFV1 NDUFV2 NEK2 NELFA NF2 NFE2L2 NFKB2 NFU1 NFYA NFYB NHLRC2 NIPBL NME6 NR0B2 NRAS NSA2 NSD1 NT5C NUBP1 NUBPL NUDC NUFIP1 NUP42 NUP43 OGFR OR1E2 OR4N4 OVCA2 PAGR1 PALB2 PAX8 PBRM1 PCBP1 PDCL3 PDGFRA PDS5A PEX1 PEX2 PEX26 PGBD2 PGBDF PGLS PHF23 PIK3CA PIK3CB PIK3R2 PLAGL2 POLE3 POLQ POLR1E POLR1F POLR1H POLR3C POLR3F PPA1 PPIAL4G PPIL1 PPM1D PPM1G PPP2R1A PPP2R2A PRDX1 PREB PRKAR1A PRPF39 PRR7 PRRC2C PSG8 PSPC1 PSRC1 PTAR1 PTPN1 PTPN23 PYGM PYURF RAB11A RAB35 RAD51 RAD54L RAF1 RANBP3 RBBP8 RBFA RBM12 RBM27 RBM33 RBM34 RCE1 RER1 REXO2 RFC1 RNF115 RNF181 RNF31 RNF41 ROMO1 RPA2 RPE RPL22 RPL22L1 RPL35A RPL36AL RPP25L RRAD RRP1 RRP15 RRP7A RSU1 RTCB RTKN RTN3 RXRA SCAF4 SCNM1 SCO2 SCYL1 SEC23B SH3GL1 SHOC2 SHQ1 SKA1 SLC25A22 SLC35B2 SLC38A2 SLC3A2 SLC6A6 SLC7A5 SMARCA2 SMARCA4 SMARCB1 SMG8 SNAI2 SON SOS1 SOX10 SOX9 SPATA31A6 SPCS3 SPDL1 SPDYE3 SREK1 SRFBP1 SRM SRP54 SRP68 SRSF11 SRXN1 STAMBP STK11 STRAP STT3A STUB1 STX5 SUGP1 SUZ12 SYVN1 TADA2B TAF10 TAF13 TAMM41 TBX3 TCERG1 TCF7L2 TEKT2 TFAP2A TFAP2C TFPT TGIF1 TLCD1 TMCO6 TMEM167A TMEM82 TP63 TPBGL TRAF6 TRAPPC5 TRIM61 TRIP12 TRUB2 TSC1 TSC2 TSEN2 TSSK4 TTC7A TUBB4B TUBG1 TXNDC17 U2AF1 UAP1 UBA52 UBC UBE2J2 UBE2L3 UBIAD1 UBR4 UGP2 UQCC1 USP18 UXS1 VDAC1 VHL VPS18 VPS45 VPS4B VPS51 VPS54 VTI1B WDR7 WDR83 XXYLT1 YAP1 YBX1 ZBTB7B ZC3H7A ZCRB1 ZDHHC22 ZEB2 ZFAND5 ZFP36L1 ZFP36L2 ZNF284 ZNF367 ZNF468 ZNF492 ZNF638 ZNG1E
